Gene lists read by software from the paper's tables and supplementary files (Rummagene). Names were converted to human gene symbols, whatever the organism studied; row order is not kept.

Genes (9): ATG12 ATG5 STMN1 MAP1LC3B ATM CASP3 ATG7 CRYAB MAP1LC3A
Column: 40880_2018_343_MOESM1_ESM.xls-Sheet1-Additional_file1_Table_S1_The_polymerase_chain_reaction_primers_and_probes_involved
Caption: Genomic DNA was extracted from a **1**  Additional file 1: Table S1. The polymerase chain reaction primers and probes involved

Paper: PMC6280434
